Paper: PMC11671380
Gene lists read by software from the paper's tables and supplementary files (Rummagene). Names were converted to human gene symbols, whatever the organism studied; row order is not kept.

Column: thnov15p0726.nxml-Table_2-Gene
Genes (19): ACSL1, ADAM8, CAV1, CCL4, CD163, CX3CR1, CXCL8, CXCR4, GAPDH, IL17RA, LGALS3, NR4A3, S100A11, S100A9, SERPINE1, SIGLEC7, SIGLEC9, TLR6, WNT5A

Column: thnov15p0726.nxml-Table_4-Technique
Genes (6): CD34, CD68, P2RY12, S100A11, S100A13, SLC2A1
